Paper: PMC10983964
Source: Rummagene, which extracts columns of genes from supplementary tables. Genes are given as human symbols even where the study used another organism, and not in the table's order.

Column: media-2.xlsx-Sheet1-Gene
Genes (295): ABHD11 ACAA1 ACTN3 ADCY7 AIFM2 AK7 ANKK1 ANKRD24 ARHGEF25 ARHGEF33 ARID3C ARL6IP5 ATAD3C ATP6V1E2 ATR BARD1 BBS12 BCLAF1 BLM BMX BRCA1 BRCC3 BRD4 C17orf107 C19orf18 C2orf72 C5 CACNA1G CATSPERB CBLN3 CCDC110 CCDC166 CCNK CD200R1 CD24 CD99L2 CDC5L CDC73 CDHR2 CDHR3 CDK10 CDK12 CDK13 CDK20 CDK9 CDNF CDRT4 CDX1 CEACAM19 CFAP206 CFAP263 CFAP44 CFAP54 CFAP70 CHMP2A CHRND CHST5 CLK1 COL28A1 COX7B2 CPEB1 CPSF6 CPSF7 CSTF2 CSTF3 CYP7A1 DDB2 DEGS2 DHX58 DNAH1 DOK3 DOK4 DOK7 DQX1 DRAM2 DRC9 DRD4 DRICH1 EHHADH ELAVL1 ELAVL2 ELAVL3 ELAVL4 ELL2 ELOA ELOA2 EPHX3 ERCC1 ERCC4 ERICH6 EWSR1 F10 F7 FANCD2 FANCI FBXL13 FBXW10B FCRL6 FGF8 FSCN3 FUT7 GARIN1B GDPGP1 GNG4 GOLT1A GPC5 GPR143 GPR152 GPR45 GTF2B GUCA1B H2AJ HERC6 HGFAC HNF4G HNRNPD HNRNPU HOXA4 HSD17B8 HSF2BP IFT70A IGFL4 IL11 IPPK IQCK IQCN ITPA IWS1 IZUMO1 KCNAB3 KCNV2 KNTC1 LAG3 LASP1 LRRC17 LRRC23 MAMDC4 MAP2 MAP4K4 MDC1 MEF2B MFRP MGMT MLANA MLN MMS22L MROH6 MRPL24 MRPL53 MSH5 MSLN MUC20 MUS81 MYC NABP1 NBPF3 NCAPD2 NEK11 NEK9 NOVA2 NOXRED1 NPHP1 NSF NUDT21 OGG1 OMA1 OR2A14 ORC3 ORMDL2 OSBPL5 PABPN1 PAK1 PAXIP1 PCDHB12 PCGF1 PEPD PEX6 PHETA2 PIGM PIN1 PIP5KL1 PJVK PKD1L3 PKHD1 PLAC8L1 PM20D1 PMFBP1 PNKP POLN POLR2B PPEF1 PRELID2 PROX2 PRPF4 PRPF40A PTBP1 PTGS1 RBM17 RBM39 RFC4 RFC5 RFPL1 RHO RIN1 RNF212B RNPS1 RPL14 RPL37A RPRD1A RPRD2 RPS14 RRAGA RRS1 RUVBL1 RXYLT1 SAPCD1 SBSN SCAF4 SDC4 SERPINE3 SF3B1 SIX1 SLC13A3 SLC25A11 SLC6A6 SLC7A9 SMARCC2 SMUG1 SNAPIN SNRNP70 SNW1 SPA17 SPACA4 SPATA17 SPRYD4 SRPK2 SRRM2 SRSF2 SUPT16H SUPT5H SUPT6H SYT2 TAF10 TAP2 TAS1R3 TAS2R3 TAS2R4 TAS2R5 TCEA1 TCP10L TDP1 TERF2 TEX22 THADA TLCD1 TM2D1 TMEM141 TMEM223 TMEM256 TMEM63C TOP3B TRIM24 TSACC TSBP1 TSG101 TTC29 UCN UFSP1 UPP1 USP17L7 VEPH1 VMO1 VPS51 WDR5B WEE1 WNT3 WNT3A XRCC1 YY2 ZC3H10 ZCWPW1 ZFP2 ZNF117 ZNF165 ZNF2 ZNF354C ZNF362 ZNF404 ZNF425 ZNF546 ZNF606 ZRANB3 ZSWIM5 ZWINT ZYG11A
